Paper: PMC12488402
Gene lists read by software from the paper's tables and supplementary files (Rummagene). Names were converted to human gene symbols, whatever the organism studied; row order is not kept.

Column: Table1.xlsx-突变基因-Tag
Genes (15): HMCN1, BLTP1, NRAS, SPTA1, DNAH9, TG, HRAS, EIF1AX, KMT2A, BDP1, INTS2, TTN, MUC16, BRAF, MACF1

Column: Table1.xlsx-272个衰老基因表达谱-Tag
Genes (270): TRIM28, CDKN1C, PRKCH, AKT1, IRF7, MAP2K1, SUPT5H, CDKN2AIP, RPS6KA6, ENDOG, WRN, CDK6, BTG3, RUNX1, STK32C, SMURF2, TOP1, GNG11, KDM4A, EPHA3, P3H1, RB1, NINJ1, TERT, SOX5, SNAI1, CEBPB, POT1, CDKN1A, CBX8, NEK4, YAP1, SENP7, RBP2, NFE2L2, ASF1A, MXD4, SORBS2, SGK1, MAP2K3, KSR2, IL1A, KCNJ12, BHLHE40, RNASEL, PDZD2, WT1, CSNK2A1, SIRT1, DLX2, STAT5B, LGALS3, ARPC1B, ZNF148, SIRT6, GKN1, MYC, TNFSF15, G6PD, UBTD1, ERRFI1, MAGOHB, CDK2AP1, ITPKB, MAPK12, WWP1, MAPK14, NTN4, FOXM1, BLVRA, DEK, DHCR24, POU5F1, CDK1, SMG1, PEBP1, SRSF1, HSPA5, TRPM8, MORC3, SIX1, MAP3K6, SOCS1, PAK4, MYLK, TBX2, MAP2K7, LIMK1, DUSP3, GLB1, VENTX, SIN3B, CSNK1A1, CDKN2B, ID4, ZFP36, PTTG1, VEGFA, ACLY, CDKN1B, MATK, HEPACAM, ING1, ITGB4, SPIN1, SLC13A3, EHF, MAP4K1, SLC16A7, FXR1, ETS2, MAPKAPK5, MOB3A, PPM1B, ABI3, DHX9, TNFSF13, CCND1, PEX19, HDAC1, DGCR8, OTX2, AGT, LEO1, NOTCH3, PIK3R5, LIMA1, CBX7, PDPK1, IGFBP3, DDB2, IGFBP6, FOXO3, PDCD10, TP63, FOS, AXL, RAF1, HRAS, TFAP4, BRAF, LATS1, PMVK, PSMB5, HDAC4, BCL6, NR2E1, MAP3K7, SMARCA4, TXN, PIK3C2A, CTNNAL1, BAG3, PIM1, MECP2, SREBF1, MCL1, ING2, NEK6, ID1, CDK4, CENPA, RSL1D1, BLK, SERPINE1, FASTK, SFN, AURKA, MAST1, PROX1, SRC, ETS1, SPOP, IRF5, EZH2, SP1, TYK2, NANOG, TERF2, SOX2, CDKN2A, CPEB1, TP53, HIVEP1, GRK6, MMP9, HJURP, PML, HSPB2, MCRS1, NDRG1, HMGB1, WNT2, SENP1, NOX4, TACC3, PDIK1L, ZMAT3, ATM, RUVBL2, PNPT1, PPM1D, PRMT6, PATZ1, DPY30, STK40, TLR3, BMI1, TPR, WNT16, MAD2L1, SIK1, TXNIP, IRF3, PKM, SYK, SOD1, PIAS4, HK3, IGFBP1, KDM5B, MAGOH, ASPH, FBXO31, CDK18, PLA2R1, AAK1, BRD7, TGFB1I1, PBRM1, YPEL3, CKB, TMSB4X, ITSN2, PSMD14, PRKCD, DUSP16, ITPK1, IGFBP5, AKR1B1, AR, NUAK1, E2F1, EWSR1, MAP2K6, MAP2K2, MDH1, CAV1, SMARCB1, XAF1, NADK, KL, GAPDH, RAD21, SENP2, NEK1, USP1, ATF7IP, MVK, RBX1, BRCA1, CHEK1, PCGF2, ALOX15B, TFDP1, GATA4, ADCK5, CXCL1, PRPF19, IFNG

Column: Table1.xlsx-衰老基因-Tag
Genes (277): FOS, SOCS1, PRMT6, IGFBP3, ID1, GKN1, MCL1, NTN4, SRC, ING2, IRF5, AXL, DHX9, SUPT5H, MYC, SLC13A3, HDAC4, KDM5B, E2F1, TLR3, ZNF148, IL1A, MATK, SIX1, TACC3, HK3, CDKN1C, CCN1, AKT1, ALOX15B, ITGB4, AKR1B1, LGALS3, CBX7, NANOG, POT1, SENP2, ZFP36, POU5F1, BLK, SMURF2, RBX1, KL, PDIK1L, AAK1, KSR2, HMGB1, AURKA, SIRT6, HSPB2, CSNK1A1, MAST1, MAP4K1, CAV1, SIRT1, PIM1, SIK1, BAG3, ID4, WNT16, BRD7, TXN, PIAS4, PATZ1, ETS1, IGFBP5, PTTG1, CDKN2A, PEX19, CIP2A, IGFBP6, SMARCA4, SNAI1, SYK, STK32C, TBX2, TERF2, TPR, RAF1, MARCHF5, DUSP3, XAF1, PPM1D, ATM, SPIN1, CBX8, G6PD, PIK3R5, SGK1, YPEL3, WT1, CDKN1A, ITPKB, CPEB1, PRKCH, PEBP1, ABI3, RNASEL, PCGF2, RBP2, ETS2, SREBF1, NUAK1, LEO1, PSMB5, TYK2, BCL6, PKM, CSNK2A1, USP1, ING1, DGCR8, PROX1, SELENOH, MORC3, MAPK12, FBXO31, FASTK, MAGOHB, SOX5, MAP2K1, STAT5B, SPOP, NEK4, MYLK, CDK4, KDM4A, SFN, FXR1, SENP1, CDK2AP1, CDKN2B, AGT, MVK, DEK, HIVEP1, CENPA, SOX2, WWP1, UBTD1, TRIM28, ASF1A, AR, MDH1, PDPK1, MMP9, PPM1B, RB1, PMVK, WNT2, MAPK14, WRN, PDCD10, IFNG, CEBPB, GATA4, CKB, MAGOH, NADK, PRKCD, BHLHE40, SORBS2, KCNJ12, NFE2L2, NR2E1, CXCL8, DUSP16, MAP2K6, VEGFA, CHEK1, EZH2, MAP3K6, MAPKAPK5, NINJ1, EWSR1, PNPT1, CDK18, TNFSF15, HSPA5, PSMD14, ARPC1B, ITSN2, PRPF19, EPHA3, MAGEA2, TFAP4, BRCA1, RUVBL2, TNFSF13, TFDP1, SMARCB1, MAP2K2, SOD1, TRPM8, PBRM1, CDKN2AIP, PLA2R1, EHF, TGFB1I1, BRAF, SERPINE1, HJURP, MAD2L1, TP63, RSL1D1, SMG1, PIK3C2A, IRF7, CTNNAL1, LATS1, NEK1, ATF7IP, RPS6KA6, PML, ITPK1, CDKN1B, TERT, TMSB4X, CDK1, PDZD2, PAK4, DDB2, FOXM1, YAP1, GLB1, ADCK5, LIMA1, NOTCH3, CXCL1, MAP2K3, DHCR24, MCRS1, STK40, GNG11, SENP7, BTG3, MXD4, RUNX1, ERRFI1, SIN3B, MECP2, CAVIN1, RAD21, MAP3K7, ASPH, ENDOG, NOX4, CDK6, SLC16A7, DPY30, BLVRA, HEPACAM, IRF3, GAPDH, NEK6, TXNIP, MAP2K7, DLX2, HDAC1, HRAS, GRK6, OTX2, TP53, MOB3A, IGFBP1, TOP1, SRSF1, ZMAT3, FOXO3, BMI1, CCND1, ACLY, SP1, P3H1, VENTX, NDRG1, LIMK1

Column: DataSheet1.docx-0-Supplementary_Table_S1_cellular_senescence_gene_set_obtained_from_the_website_of_CellAge
Genes (70): ASPH, ACLY, CSNK1A1, BHLHE40, DUSP3, CDK18, BAG3, ASF1A, CBX8, DEK, CDKN2AIP, ETS2, BCL6, BRCA1, CEBPB, EPHA3, BMI1, AR, CXCL8, CAV1, CDKN1B, ALOX15B, CDKN1A, DHCR24, DDB2, AURKA, CXCL1, BLVRA, ATF7IP, CCN1, ARPC1B, BRD7, CDKN2A, E2F1, CDK1, CHEK1, AKR1B1, AAK1, DUSP16, EHF, CPEB1, AKT1, BTG3, AXL, DGCR8, ABI3, DPY30, ENDOG, DHX9, DLX2, AGT, CSNK2A1, BLK, CDK4, ATM, CENPA, CTNNAL1, CDK2AP1, CDK6, EWSR1, CAVIN1, ETS1, CKB, CDKN2B, BRAF, CDKN1C, CCND1, ADCK5, CBX7, ERRFI1

Column: DataSheet1.docx-0-Supplementary_Table_S1_cellular_senescence_gene_set_obtained_from_the_website_of_CellAge_1
Genes (68): ITGB4, IGFBP3, LIMK1, MXD4, MDH1, IL1A, IGFBP1, LGALS3, IRF3, MAP2K7, IFNG, ING1, MAPK12, NR2E1, NOX4, IGFBP5, MATK, MAPK14, KDM5B, KL, MAP2K3, NTN4, MYC, MAPKAPK5, ID4, LATS1, LEO1, MAP2K6, NEK4, CIP2A, ITSN2, MAP3K7, MOB3A, NEK1, MYLK, NDRG1, LIMA1, MCL1, IRF7, ID1, MAP4K1, KDM4A, MAGOHB, MAP2K1, MAGOH, MCRS1, IGFBP6, NFE2L2, ITPKB, ITPK1, KSR2, KCNJ12, MAD2L1, MMP9, NOTCH3, MORC3, MECP2, MAST1, MAP3K6, NINJ1, MAP2K2, IRF5, MVK, ING2, MAGEA2, NADK, NEK6, NANOG

Column: DataSheet1.docx-0-Supplementary_Table_S1_cellular_senescence_gene_set_obtained_from_the_website_of_CellAge_2
Genes (69): SIN3B, RUNX1, SIK1, RSL1D1, PRMT6, TFDP1, SLC13A3, TGFB1I1, RNASEL, PIK3C2A, RAD21, TFAP4, PSMB5, SERPINE1, SIRT6, SOX2, SORBS2, RBP2, SIRT1, SMARCA4, SENP7, PRKCD, STK40, RBX1, SREBF1, SRC, RPS6KA6, PIM1, PML, RB1, SOCS1, SPOP, SNAI1, PLA2R1, SFN, PPM1B, PRPF19, SOD1, SMG1, SRSF1, SGK1, RAF1, PROX1, SENP1, TERF2, SMURF2, SP1, SYK, TERT, SLC16A7, TBX2, SENP2, PMVK, PIK3R5, SELENOH, SUPT5H, SIX1, PRKCH, TACC3, SPIN1, STK32C, PTTG1, SMARCB1, RUVBL2, PPM1D, SOX5, PKM, PSMD14, STAT5B

Column: DataSheet1.docx-0-Supplementary_Table_S1_cellular_senescence_gene_set_obtained_from_the_website_of_CellAge_3
Genes (69): FXR1, HIVEP1, PEX19, YAP1, EZH2, HSPB2, VEGFA, NUAK1, HJURP, FOXM1, PCGF2, PATZ1, TP63, PBRM1, GNG11, WNT2, TRIM28, PDZD2, HDAC1, TRPM8, OTX2, GAPDH, TNFSF15, PDCD10, WT1, PDPK1, PNPT1, FOS, PDIK1L, TXN, GATA4, FASTK, TNFSF13, ZNF148, P3H1, ZMAT3, WWP1, YPEL3, HMGB1, GKN1, USP1, PAK4, POT1, UBTD1, GLB1, PIAS4, WNT16, ZFP36, TXNIP, HDAC4, TOP1, TLR3, TMSB4X, HSPA5, HEPACAM, POU5F1, FOXO3, XAF1, TPR, G6PD, TP53, HK3, WRN, GRK6, FBXO31, VENTX, TYK2, HRAS, PEBP1

Column: DataSheet1.docx-1-Supplementary_Table_S2_DECSG_set_obtained_by_limma_R_package
Genes (15): BHLHE40, TMSB4X, MAP3K6, SREBF1, CCND1, CDKN1A, ALOX15B, ZMAT3, IGFBP6, CDKN2B, E2F1, ITGB4, RUNX1, LGALS3, SFN

Column: DataSheet1.docx-1-Supplementary_Table_S2_DECSG_set_obtained_by_limma_R_package_3
Genes (8): EPHA3, SNAI1, FOS, PROX1, PLA2R1, ID4, SORBS2, RPS6KA6

Column: DataSheet1.docx-2-Supplementary_Table_S3_PCSG_set_obtained_by_univariate_COX_regression
Genes (25): IL1A, SNAI1, NEK1, TERT, HDAC4, UBTD1, E2F1, CDKN2A, CXCL1, PLA2R1, ASPH, NINJ1, HMGB1, MAP3K6, MAST1, NDRG1, SOX2, P3H1, WT1, SERPINE1, WWP1, LGALS3, PRKCD, DDB2, PIM1
